Paper: PMC7649397
Gene lists read by software from the paper's tables and supplementary files (Rummagene). Names were converted to human gene symbols, whatever the organism studied; row order is not kept.

Column: ajas-19-0842.nxml--Gene_name
Caption: metabolism-related gene mRNA expression in livers of Xupu and Landes geese are shown in **Table 7**  Comparison of lipid metabolism related gene expressions in liver between overfed Xupu and Landes geeseFABP4SCDFADSELOVL1ELOVL5ACAT2LPLFASNRBP7
Genes (9): GAPDH ELOVL5 ELOVL1 FABP4 LPL SCD RBP7 FASN ACAT2

Column: ajas-19-0842.nxml--Items
Genes (8): RBP7 ELOVL5 ACAT2 SCD FASN ELOVL1 FABP4 LPL
